Paper: PMC11982363 (part 2 of 2)
Gene lists read by software from the paper's tables and supplementary files (Rummagene). Names were converted to human gene symbols, whatever the organism studied; row order is not kept.

Column: 41598_2025_95463_MOESM2_ESM.xlsx-S1_HMEC_PrEC_Kmeans-Unnamed_1
Genes (2000): PDE1C, VAX1, NATD1, LHX2, NACAD, CAPN14, ABHD8, CCNB3, MPDZ, LURAP1L, TBX2, OASL, TSPAN15, LTB, VSIG10L, MSLN, LCE3A, TENM2, RDH12, ZG16, IKZF1, TMEM213, DISC1, KCNK7, HMGB2, PRB2, LCE2A, ZYG11A, NOX5, CYP27A1, APC2, ASAP3, CXCL17, WDR76, CD40, TRIM43, RGPD1, FEN1, TMPRSS13, BEND7, TSPAN1, DHRS3, SPEG, PRODH, CCNA2, CCNE2, ATP6V0A4, PCDHB11, EMP1, MCOLN2, KLHDC9, FAP, LIPJ, NODAL, MYOM2, HSH2D, ZNF563, SCIN, WNT9A, IGFL2, SFRP1, CIDEA, SULT1E1, KLHDC7B, PLA2G4F, GPR19, MLIP, TMED6, COL9A1, GXYLT2, SLC7A4, EEIG2, TPBGL, CYSRT1, PLEKHA7, KRT34, FXYD3, ATP9A, INSR, TMC5, SLC15A3, PBK, HOXD13, GAS1, BTG1, CATSPERB, KDM4C, ARHGEF26, CYP27C1, DAPL1, ARHGAP29, RBP4, EDAR, SMIM1, FAHD2A, SYNGR1, HES2, HOXB13, LCE3E, CFHR3, BCO2, CYBA, VGLL1, HES4, SPATA17, QRICH2, SERPINB4, BMPER, IGFBP2, PLA2G4D, RRAGD, TMPRSS11B, LZTS3, STBD1, AARD, MUC15, MFAP3L, GJA3, RERGL, RGS2, ETV7, SEL1L3, LMCD1, CTLA4, TREM2, TMC4, MXD4, TMSB15A, IGFL3, IFI44L, NEFL, NCR3LG1, PSAT1, MX1, MAPK4, ARL14, PCDH7, CWH43, TMEM200A, GPR15LG, GPR160, CLCA4, PSG9, PLGLB1, C9orf43, RNASE4, MSRB3, SEMA4D, EID2B, THBS2, NRP2, SLC27A1, L3MBTL1, THBS4, DHRSX, DOCK8, SKP2, BCL2, DEFB1, KHDRBS3, RHOV, CERS4, MYH16, EGLN3, GPR37L1, MID1, CDC25B, FANCD2, ITGBL1, KRTAP3-3, EGR1, GPRIN2, DDIAS, PLEKHB1, PROS1, MESP1, NPFFR2, DLX1, MNX1, HOXC10, NUTM2B, DGKG, IL36G, PCOLCE2, SLC12A5, TIMM21, ASS1, PVALB, LHX1, CYP4F2, PAMR1, SLC44A2, LTBP2, MANSC1, TCHH, TFPI, ATP2C2, LMLN, RIPPLY2, DHRS9, TMPRSS11F, THEMIS2, CEACAM6, TXK, TEX15, CCDC80, KCNIP3, CSF3, RHBG, CCDC152, CYP2C18, CLSPN, RUNX3, STIL, GPRC5B, PRAC2, GLIS2, FBLN1, IL20RA, CRISPLD1, PIERCE2, KCNJ18, MYO5B, TTC9, CA9, KCNB2, RLN1, RORC, SORBS2, ROBO4, LIPG, LOXL1, RAB43, SCN2A, ANKRD6, SCGB2A1, IL2RG, ATP8A2, SCNN1D, TSPYL5, CLDN10, PON3, SMIM22, MAP6, FKBP5, SKIDA1, GNG2, NALCN, MLPH, NOL4L, NCALD, KLK9, AK9, TGM4, ASB9, FAM111B, ITGB8, SLC2A6, GDPD3, BTBD19, EPS8L1, SLPI, ARC, POLQ, NKAIN2, POF1B, SYTL2, TROAP, SDCBP2, SNTG1, ITPKA, FOXM1, RGS16, PACSIN1, NRXN1, SLC6A2, MAB21L2, ANKRD33B, CCDC24, DIP2C, SBSN, SOSTDC1, CHST6, CBLN3, NTRK2, SCNN1A, OVOL1, P2RY6, LY6D, CRTAM, TMC8, SLIT3, ERAP1, SUV39H1, TAGLN, FBXO2, MMP3, PAIP2B, SACK1E, PPP1R14A, AKT3, ARHGEF39, PTK6, GCSAM, HCAR2, CTSC, SLC16A5, BATF, UBD, COL12A1, RFTN1, CA10, NREP, DNAJC15, MACC1, PLIN4, FGFBP3, PAOX, FILIP1L, RASSF4, GUCA1B, VASN, SLC13A5, SNX10, PRDM1, GPR162, ZNF667, SLC15A1, AKAP12, TRIM49, SORT1, TMEM158, ABCG4, CFH, CCDC169, PLXDC2, EDA2R, ANKDD1B, AQP10, TDRKH, ANKS1B, CHRDL2, RBP7, ADAMTSL3, SLCO1B3, CMPK2, SHF, GGTLC2, GPX3, ZNF114, KLK5, TNFAIP2, NEBL, IRF5, CA8, ZNF558, PLD6, PSG5, SYNM, C1QTNF6, PRSS8, TLR4, NAP1L2, CDK1, TPPP, RTKN2, LMO7, ATAD5, AHNAK2, RNF152, GRM8, LARP6, SPRR3, ICAM2, SDR16C5, TRIM34, STAT5A, FAM25A, LAMA3, SLCO2A1, LTA, COPZ2, ALOX5, PARP9, SPANXC, SKIL, ARMCX2, GPR153, SPRR2F, FOXA1, TSPAN2, SYNE4, DLGAP5, GRB14, FBXW10B, PCDHB14, PTGER2, C1orf74, MYADM, CD96, LEAP2, ROR1, HCAR3, TRDMT1, NCCRP1, LGALS7, WFDC2, LIFR, DEDD, TLCD2, IGF2, HLA-DRB5, NOTCH4, ELFN2, SLC37A1, ZGRF1, NTM, MND1, CPNE4, ORC1, KRT24, RPS4Y2, ECM2, DDX43, C1orf185, MMP24, EPB41L1, GPM6B, MGST3, HOXD8, IL21R, DDX60, STMN2, YPEL5, TMEM132B, GSX1, NUP210, HOXC4, TSPAN3, CAPN5, RASA1, FUT3, KRT31, ADIRF, CTRB1, CYP4X1, SARM1, TTK, LAMA1, HYCC1, CLEC11A, KIAA1549L, NOS1, ACOT4, IL1R2, CAMP, SLC41A2, PHACTR3, MFNG, GJA5, HJURP, TOP2A, MAL, CGREF1, NDRG2, DAGLA, PLK4, SCN4B, ARHGAP11A, ARMCX4, NEFH, KIF12, C11orf52, CD6, CHD6, ANO7, MT1F, ME3, ANLN, PRMT6, IDI1, TCP11L2, NRCAM, HHIPL1, FRZB, BTC, RFC3, BCAS3, PPARGC1B, CHRM4, DOK4, GKN1, B4GALNT1, THY1, ECM1, COXFA4L3, SAT1, PLCE1, PGBD5, SYT17, PEAR1, CLIC3, NEIL3, TNNC2, AOC1, ANTXR1, FLYWCH1, KRT222, MAGI1, FAM47E, ZNF793, CAPN3, ISM1, CDH15, LCE5A, SHISA6, ESPN, TRPC1, SLC35E3, MYZAP, TRIM63, ACSM5, SLC27A6, KHDRBS2, GLRX, GRIN2D, TSHZ2, FAXDC2, RAB11FIP1, SPATC1L, SH3KBP1, ZBTB32, FXYD5, ADCY1, PADI2, KLHL30, PDXK, SNAP91, RIPPLY3, MT1M, DDIT4L, DNAH17, CCDC68, NR2F1, DBN1, TMEM121, SPESP1, VTCN1, MYBL2, AKAP4, DTX4, LAMP5, FNDC4, TNRC6C, LMTK3, IL31RA, HOPX, LINGO2, HES7, CLDN14, TAS2R45, SLC1A3, WIPI1, HOXC9, MCM5, SANBR, CAMK2B, TONSL, BMP7, AQP9, FGFR3, CIMAP1B, SCNN1G, MOGAT1, SLC14A1, CYP3A4, CEP68, CNNM1, PCDHGA8, CLDN4, SKA3, TTC39A, ABR, RGS17, NRN1, ITGB7, SLC46A3, TGFBI, ARHGAP31, INHBA, BNIPL, MPP1, SPRR2E, STRA6, NPM3, JAK3, HMSD, FUT6, RIMKLA, SUSD5, GLB1L2, OSR1, FRA10AC1, FLG, BRCA2, ANXA9, BRINP1, ATP2C1, SLC44A5, TRIM36, WNT7B, GAB2, STX19, RNF207, BBOX1, CENPP, VAT1, BHLHE41, TUBB8, SLC2A11, C10orf71, CDYL2, TRIM58, ACP1, PEX6, ISG20, KLK8, DMBX1, CD5, LMNB1, LIPH, CYP2C9, KIF24, MUC1, MT1E, PGPEP1, GBP3, ABLIM3, GABRB1, ACADS, IFIT1, ZNF682, S100A7, TUB, OCLN, ISL1, HES5, LOXL2, CUEDC1, KRT19, CTNNA2, ELF3, S100P, ADAM32, OR51V1, APOBEC3F, RNF180, PIM1, NALF1, SPRR1A, SEMA3A, KLK6, GABRP, RIMS3, ADAMTS6, TOM1L2, ARHGEF10L, JPH2, TRIM2, C6orf15, ZNF556, WNK2, TMPRSS11E, CENPH, GGTLC1, GPR45, DPYSL4, SLC1A6, GPSM1, SELPLG, TCHHL1, TRPM2, NYNRIN, LIMS2, SPEF2, SERP2, ACOX2, EPHX4, OR10G3, OR8U1, SAMD9, CPA6, EVPLL, APOBEC3A, HOXB5, SFXN2, SLC30A8, DNAI2, CACFD1, ASF1B, JPH3, PSG8, NCAPG, ATP10B, ADAMTS14, RPS4Y1, POTED, AADAC, PNPLA3, DTL, LCE1B, SLC25A27, CLMP, IGFBP7, ID2, MRAP2, PLA2G4E, LAMC2, CPPED1, OSBPL7, GYG2, CREBRF, KIF11, ITGA1, VSNL1, CLDN23, SERPINA1, ARHGEF16, ICAM1, GLIPR2, PXDN, APOBEC3D, TTC28, GMNN, MKRN3, FBXO43, OAS1, ADAM19, SVEP1, SLC2A10, C2CD4A, KLF6, RAB19, STK32C, SCML4, TMEM61, WFDC12, SUSD4, GPR68, RLBP1, CFAP58, GRTP1, CDCA2, ISG15, TIMP2, FZD8, KRT1, RNF39, TGFBR3L, KIF9, SLC16A14, DNAH12, CLIP3, KLK12, CKB, RET, RHOBTB3, BAIAP2L2, IGFBP4, MAOA, SPNS2, ERICH5, XPNPEP3, CHTF18, PLEKHN1, IFNL1, CRNN, FSTL1, PIK3IP1, CARD6, LEKR1, SULF1, LCE2C, SOBP, CHN1, SRPX, KRT23, ITGB2, ZNF433, DRD2, NTN4, SFTA2, SOX9, TGM1, TM4SF1, SPRR2D, XPNPEP2, CAPN8, FBXL16, NLGN4X, DUSP10, HCLS1, CDKN1C, NTNG1, PKIB, TP53I11, FA2H, CLDN3, TRIM15, MMP2, CORO1A, IVL, NFE2, TPM1, ARHGEF17, CENPF, TRAIP, ACP5, HS3ST6, KCTD4, CES1, MYEOV, INHBB, TNFRSF10C, FGFR4, SACK1C, FAM114A1, CENPN, SEMA7A, OLFM1, FMO4, FERMT2, MEX3B, PPP1R3C, DNASE1L3, KRT7, JAM3, CTSZ, TGM2, PLCB4, ENO2, SLC39A8, HTR4, PCLO, GJA4, COL1A2, NAALADL2, KLK11, TMEM139, EHD3, LYLDT1, GALNT5, AFAP1, SPOCD1, NOG, EFHD1, LCE1C, FGF5, SLC4A1, VSIG2, MDK, ACSS1, HBB, PDZD2, IL11, TMOD2, MGLL, C11orf91, IRAK2, MDGA1, PYGO1, SLC5A12, BIN1, PCMTD1, TMEM184A, ENPP5, BMF, ERN2, TDRD6, MOCS1, PF4, YLPM1, TTYH2, RHCG, COL2A1, RIBC2, ARMC3, RYR2, SDK2, LY6H, SV2B, RIGI, KANK4, RHBDL2, TNC, CC2D2A, PBOV1, ASPRV1, PGLYRP4, TRAF3IP3, DNAAF3, SLC52A3, CAPG, PLD1, TBC1D31, ZNF608, GRIN2A, SAMD9L, HSPB8, AURKC, CEP83, DGAT2, MT4, LIPE, SPMAP2, NAPRT, MUC20, ABCC11, HOXC8, IGFBP5, TLR1, DHCR7, FANCB, BACH2, PRB4, PKMYT1, WDR62, ZNF415, GPAT2, TRABD2A, TMTC1, LXN, PKLR, SLC47A1, DDTL, MAOB, ENTPD3, ABO, LRRC17, NLRP2, CMTM3, XRCC3, TYMS, KIF15, CCK, RPH3AL, AS3MT, SOX2, GPR161, ADAMTSL4, RBM47, B4GALT4, SPRR4, CDKL2, FSD1, QTMAN, HECW2, FUT7, EDA, GLS2, MAP2, KRTAP3-1, VIT, CEMIP, ADCY7, PTGFR, COMP, E2F8, CHRNB2, CYP24A1, UPK2, SLC9B1, CTTNBP2, CERS3, CCT8L2, HCAR1, SATL1, TSPAN16, ATOSB, MYO1F, KRABD1, TET1, COL5A2, CDC25A, APOBEC3B, OPLAH, CLIC6, FOXA2, TMEM156, KYNU, SHC2, CNN1, GLI1, FBXW12, EEF1A2, LOX, ATL1, RNF223, MTMR8, L1CAM, EIF1AY, IL1B, TP53I3, MCM8, AKAP14, RRM2, SPRR2A, KIF2C, PDZK1IP1, MMP7, ACSF2, UCP2, SAMD12, ESCO2, STARD4, APCS, PAEP, VIM, CASP14, TMEM106A, SH2D1B, OLR1, AIFM3, ARHGAP23, TMEM255B, SATB1, SLC47A2, MAP3K7CL, CCDC136, NEURL3, STC1, HPGD, CCDC69, TMEM233, ALDH2, CRYZL1, PLAT, CYP4F11, GUCY2F, NEK2, DZIP1, TFAP4, ITGB1BP2, LNX1, PLD5, SORCS2, CENPM, PLK1, KRTAP2-3, HBP1, KLK7, MSMO1, ULK1, ANKUB1, EBF1, RALGPS1, CASP10, CYP3A7, TMCC3, LIF, SERPINB9, CTSV, OXCT2, COL8A2, SPINK7, INSIG1, FERMT3, RFC5, SOWAHB, MRAS, CHAC1, HELLS, LEF1, HSD17B2, PSG3, HS3ST3A1, G0S2, PRSS22, DRC11, ZNF519, PHYHD1, NTN1, SUN3, TLR2, PLA2G4A, ARPC5, PXDNL, ANK1, QRFPR, FAM181B, CENPI, FZD10, MAD2L1, IL17RD, LYPD5, SCG5, SMIM5, PNMA2, HTR1F, CUX2, FLVCR2, BICC1, NID2, DNM3, OR4N2, CRIP3, TIMP4, CAPN6, IGFL4, SERPINB11, NEDD9, FAM43B, UQCRB, CFHR4, ADAMTS9, NR4A2, PLCZ1, LRP2, PIF1, MVB12B, SLC43A2, LEMD1, ZNF239, MCTP1, PSG1, SCNN1B, ZSWIM4, CLIC5, PTPRJ, LRRC70, RHOH, SLFNL1, MSMB, EPB41L5, ZBP1, DEFB103B, GDPD1, EOMES, ETV3L, NDRG4, MLLT11, PTH1R, PPAN-P2RY11, A2ML1, HOXA11, FAM117A, ZNF705G, IL18BP, CCDC3, PEG10, FADS2, SPANXB1, KLHL15, SERPINA3, DAPK2, ADAMTS4, CSF1, KRT83, PLSCR4, CALHM2, TUBB3, NCF1, SLC16A4, CPE, NR4A1, PTN, KIF7, PSORS1C1, BST2, GLRB, RIPK3, XYLT1, MYEF2, SLC26A4, CYP2S1, PTPRR, PRAC1, TBX1, KLK14, KIF18A, LOXL3, KIF3C, SLFN13, DPYSL2, RAB9B, FN1, SYNPO2L, NPTX1, GINS1, PPARG, CHRND, SLC1A4, YPEL2, CXCL11, BCL2A1, SRGN, PLBD1, KDELR3, CTSH, MAGEH1, FRAS1, DNAJC6, P3H2, HNF1B, FAM174B, DAB2, ULBP2, HK2, TUBB2B, HSPA2, LAMA4, LMO2, FBXO5, PCDH20, PLA2G7, HERC5, ZNF570, MISP, CD226, HLA-DPA1, ERBB3, PRMT8, CLMN, SLC2A13, SERPINB2, ZNF569, IFITM1, BLID, MAP1LC3A, RBM24, SOD3, LAMB3, DDX11, LYNX1, ASPG, C1orf167, MTFR2, RUMY1, TMSB15B, PDZRN3, LZTS1, DLG3, KRTAP19-2, FSIP2, PGF, CD302, GNGT2, SLFN12, BMP6, KRT28, WDR5, NRIP3, SLC2A14, UPK1B, IL32, LYPD6B, KAZN, PCDH1, SPP1, NOSTRIN, GFRA1, DNAH14, KCNMA1, MFAP5, NCF2, GAD1, PLAG1, KIR2DS4, ROPN1, KLHL5, ANKRD65, MERTK, VSIG8, MOK, UGT1A6, FOXL2NB, CLDN7, EPB41L4A, UBE2H, NUDT7, CALCOCO1, RBMS3, RTP4, ELF5, GLT8D2, HOXB2, PRSS21, DUOXA1, VGLL3, COL22A1, EXO1, RALGPS2, TP53AIP1, HRK, PARP3, QPRT, DPP4, BEX4, SCN9A, SHC3, GPR183, ZNRF3, SEMA3D, PDLIM4, REEP1, TEK, LGSN, LTBP3, CDCA7, ZNF385D, ATG9B, GOLT1A, SPC25, NNMT, C10orf67, GPR31, KCTD14, P2RY1, ATP12A, CIDEB, LRRC75B, FOXL2, POPDC1, PPP1R1C, LRFN2, ITGB6, SLC38A3, PDZD7, FAM3D, PTPRK, GJB6, MFAP2, EDN2, SMARCA1, PDZK1, TMEM217, NETO1, IL6R, FCRLA, ENKUR, CXCL8, ZNF506, TMEM45B, NRG2, AFAP1L2, GJB2, MAPRE2, LGALSL, CACNA2D3, DBF4B, NAA16, EHF, PLIN2, CXCL2, CCT3, PARPBP, SIDT1, STAC, BCAS1, IGSF22, ANKRD30A, ALDH1L2, CYP3A5, ICA1, SPANXA1, TNFRSF9, ZCCHC24, CLEC4C, SAA2, CCL20, VSTM2L, SLC23A3, SMOC1, TFF3, ALDH5A1, GCNT3, SLC16A7, FCHO1, OR7G1, GFI1, CPNE5, KCNU1, RARRES1, RAD51AP1, HOXA10, PXMP2, ABCA13, ZNF419, DLX4, TCN2, PLA2G4C, PADI1, NGEF, ADAM12, TGFBR3, SPON2, CCDC150, DEPDC1, SSUH2, PHGDH, NT5M, IGSF9B, PSG2, ZNF507, ALDH1A3, FAM78A, TENM3, GRAMD1B, CXCL6, CYBRD1, VWA1, BIRC5, CEACAM5, CXCL3, SH3BP2, SPTSSB, FAM229B, MCEMP1, BEND6, HRG, GPX2, MEST, MCM2, SPRR2B, PRR15L, SOX4, MICB, CDCA3, GDPD2, SLC44A4, SLC2A8, IL33R, PAGE2B, NCKAP5L, HIC1, KLK10, MEIS3, ZNF695, CARD14, MXD3, PRUNE2, PRR9, PI15, TMEM92, KCNK15, MGAT4A, LRRC3, MAMDC2, HOXA13, GLYATL1, DUOX2, LRFN1, PCYT1B, PCDHB7, SAA4, BUB1B, SWT1, CFB, PSG6, HID1, SLC24A3, C11orf96, COXFA4L2, ENOX1, PLCD4, CDH8, KPNA7, GLDC, ANGPTL2, AGR2, R3HDML, DDAH2, TCN1, MEGF6, MEI1, FUT2, CD59, PSMF1, C11orf87, PCNA, DONSON, PIP5KL1, CSF1R, CARD11, KCNF1, NAP1L5, IL6, NCAPG2, CST6, TNF, PCDHB5, SPATA6, ANXA2R, HRCT1, DNAAF19, RGL3, DIRAS3, CPVL, IRF7, SKA1, IRX1, CDCA5, FAM171B, AURKB, CLDN1, RAB15, TTLL7, OLFML3, DCLK1, TREM1, CRCT1, CEACAM7, MMRN2, IFIT3, IGF2BP3, SYT14, ZFHX4, LHX6, NET1, UCHL1, SLC2A12, SAA1, ETV1, ERICH2, SMAD6, PROC, MCF2, NLRP10, CH25H, TCF7L1, ANKRD44, THEM5, GNG11, C3, SLC5A1, SUSD2, EPHB2, ST8SIA4, SYNPO, PPL, ZNF488, DHRS1, MKI67, ZFHX2, APOC1, NFKBIZ, POTEB3, RAB17, ZFY, NPL, HOXB4, FIGNL1, SCD5, PHGR1, UGT1A8, POU2F3, CCNG2, RLN2, RPTN, RBL1, RND1, CDKN2B, SPINK5, ASTN1, MME, SYT12, SPSB2, MATN3, UBE3D, GDA, LIMCH1, GPR143, ADAMTS18, L1TD1, CDT1, EGR3, ZPLD1, CEP19, CLCF1, KRT4, OAS2, CDR2L, GCNT2, RAB26, SDR9C7, GUCA1C, SPARC, ESR1, TSPAN8, PDE5A, NAA38, SLC30A10, WNT5B, LDHD, CD24, SLC26A7, RAPGEF6, SPATA21, LPAR5, TMEM132A, FRY, TGM3, RFC4, PDCD1LG2, SLC26A11, HUS1B, ADAM23, RECQL4, SMIM21, POLE2, CPT1C, GNAO1, PSCA, KCNJ15, TMPRSS11D, TNIP1, RAB42, EGFLAM, MIA, NEURL4, LY75, SPRR2G, DUOXA2, FZD7, MARCO, PFN4, IL12RB1, TDRD9, FOLR1, ZEB1, EGFL6, TLX3, VNN1, STEAP4, MAN1A1, FUT4, FAM171A2, MITF, HOXC6, CALCA, CXCL1, SIM2, C12orf56, NT5DC4, TRANK1, APOL6, ABLIM2, XAF1, PTCH1, IFI44, VWA5A, ARHGAP11B, PITX2, PSMG2, HS6ST2, HEY1, HTR3E, HOXD11, KRTAP4-2, HNMT, SLC7A8, CDC7, HS6ST3, MPHOSPH9, KRT37, CHAF1A, MX2, CFI, TRIM46, FABP6, HTR1D, LIPK, ADCY4, LCE3D, EFR3B, KLHDC1, SMIM14, CLCN4, CELF2, ARHGAP30, TACSTD2, OIP5, TFPI2, DNAJA4, FBXL7, PPBP, SPINK6, PDPN, IL2RB, IFNLR1, MMP9, TAGAP, PCDHB9, SH2D5, GJB4, ZWINT, TBC1D1, SPDEF, ANKRD36B, RNF208, ERVMER34-1, SHC4, TNFSF10, FAM171A1, OSM, RGS9, PIK3C2G, SPC24, LFNG, GSTA4, ARRB1, DAW1, HTRA1, MOXD1, NBEA, CNTN3, POPDC3, USP32, PLCD1, FANCA, OR7C2, SYN2, BLM, COBL, UTY, WDHD1, ABCC2, ERP27, KRT80, SLC35F1, CA12, EDN1, ZNF883, NTSR1, DPYSL3, SCEL, FBP1, FBLN2, RIIAD1, TMPRSS4, LRRD1, PI3, ITGA4, GLYATL2, CYP4B1, GPNMB, TMT1A, MYO5C, STARD9, PABPC4L, PCSK9, STAR, FAM81A, PMEPA1, GIMAP8, TRAF1, CRABP2, CDH13, IRF9, C8A, CKAP2L, GRIN3B, ST6GALNAC1, CTSS, ZFP57, INSC, APBA1, CXCL14, FAT4, COL6A1, PINLYP, SLC22A2, MYL9, USP11, MYO16, CIMIP2B, RAB3B, ZNF367, GDPD5, PTGS1, CCDC149, ANPEP, CDSN, CA11, ALDH3A1, SNCG, ZDHHC11, TSSK6, ZG16B, HSD17B13, ZNF850, MEDAG, PLXNA3, AMTN, IFI27, EVI2A, ISL2, FZD2, GDNF, TNNI2, PDGFB, TMEM86A, LRRC7, AKNA, BEX1, PBXIP1, MSANTD3-TMEFF1, GNAS, GINS4, SMIM24, SLC6A13, HS3ST3B1, SHANK2, ANXA11, PLAU, SAPCD2, MROH6, NLGN4Y, ARHGAP28, HSPB2, SLC25A42, CEL, CGNL1, ACOT11, PDLIM3, PRSS23, CLDN17, BMP4, CRISPLD2, FST, PLA2G10, KRT27, MYO7A, SLC25A41, CDKL5, MGAM, CAPS2, METRNL, SLC25A23, POTEI, ZNF90, FMO2, ASCL2, C5, TNFSF12, GINS2, KLK1, TNFSF9, MCM10, MUC16, PRSS36, KIAA0825, ZBTB20, GRM2, SHISA2, LCN2, ZNF750, TDRD12, PLP1, SCRN1, IL7R, MUC19, CCL5, TPRG1, ZDHHC2, CDH2, NASP, CHST15, NMNAT2, MAP3K8, POLE, RUMY4, HERC6, VILL, PMP22, PSRC1, IFIT2, PKN1, PLEKHA6, OLFML2A, IQCF1, LBH, HLA-DQB1, IL13RA2, PLA2R1, CCL3, GRID1, RAMP1, ZNF827, OPCML, TWIST1, C8orf88, ERCC6L, CXCL16, SERPINB3, INPP4B, IFI6, TPST1, NOL4, FRAT1, PGM2L1, B3GALT4, JADE1, IRF6, FGF9, CCNJL, ABCA7, FADS1, CSGALNACT1, LGALS9C, DSCC1, ZP4, PAPPA, CLDN5, GSDMC, HOXD10, PRIM1, DOC2B, AXIN2, MGP, FANCI, CD36, HIVEP3, COL4A2, PRKCA, HLA-DPB1, PLAUR, IL15, MARCKSL1, SPATA31H1, RDM1, LCE2D, ZNF709, ANKRD35, KLK4, ZNF610, ANXA6, PSMC3IP, SYT8, SLC2A3, S100A7A, OGDHL, EMILIN2, PANX2, SLC39A2, REPS2, FAM20A, IGFL1, GOLGA7B, RASSF3, TM4SF19, HOXA9, FKBP10, TEX19, INCA1, A4GALT, SLC1A1, PHLDB2, CHRNB1, CDC45, MYH15, NEURL1B, CERCAM, NLRP3, CSF2, CIB2, RAD54L, CCDC73, DBNDD1, FAM221A, APCDD1, FOXL1, SYTL4, EDNRA, EPDR1, C9orf152, TSPAN32, ADRA1B, CCDC8, HLA-B, SP8, CGN, PRR22, CAMTA1, MAP1B, BRD2, INS-IGF2, HVCN1, CYB5R2, CATSPER1, IL33, MMP10, HOXB7, RSAD2, ZBTB46, DLX2, SLC6A14, DAAM1, VAC14, TMCO4

Column: 41598_2025_95463_MOESM2_ESM.xlsx-S3_HMEC_GSEA-Supplementary_Table_3_List_of_core_enriched_genes_identified_by_GSEA-Preranked_analysis_Detailed_data_in_Figure_2_E
Genes (92): EDEM1, CACNB3, PLEKHG3, ESR1, DUSP10, RABL3, BBOF1, ERN1, HOXB2, VPS33B, BTRC, CCDC92, SGMS1, ATP6V0E2, GMPR, PAK4, TRIM6, KBTBD4, SPRR1A, FOXA1, ALDH3B2, NSD3, PSD4, TSPAN1, KLHL5, CASZ1, WNT5A, WNT7B, C1orf210, TUBG1, MINDY1, G6PD, LMNTD2, SLC16A5, NECTIN4, FAAH, MEIS1, RASEF, FYCO1, HES6, CITED1, MEIS3, SLC40A1, CACNG4, SCMH1, FGL1, PVALB, HDAC11, PHKA1, ARFGEF3, PTPN6, FGF13, GPRC5C, PROM2, ZFHX2, ABCA7, MYB, ALCAM, SLC9D1, GADD45G, TMPRSS6, EEF1A2, SPINK1, HID1, HSD11B2, TSPAN13, LAMA5, IL13RA1, GALE, ALDH3B1, ZSCAN18, FBXO36, SORT1, ANKMY2, VOPP1, ACOT11, PON3, SLC67A1, YIPF6, PXYLP1, MLPH, WNK4, TP53INP2, TANGO2, REEP6, SPDEF, LNX2, EPS8L1, AQP11, DNAAF3, TBX3, TGM2
